Paper: PMC9975198
Gene lists read by software from the paper's tables and supplementary files (Rummagene). Names were converted to human gene symbols, whatever the organism studied; row order is not kept.

Column: 41467_2023_36769_MOESM6_ESM.xlsx-Figure_2a-genotype
Genes (17): CSDE1, EGLN1, EPAS1, FGFR1, GOT2, HRAS, IDH1, MAML3, MAX, MDH2, NF1, RET, SDHA, SDHB, SDHD, TMEM127, VHL

Column: 41467_2023_36769_MOESM6_ESM.xlsx-Figure_3a-genotype
Genes (16): CSDE1, EGLN1, EPAS1, FGFR1, GOT2, HRAS, MAML3, MAX, MDH2, NF1, RET, SDHA, SDHB, SDHD, TMEM127, VHL

Column: 41467_2023_36769_MOESM6_ESM.xlsx-Figure_4a-genotype; 41467_2023_36769_MOESM6_ESM.xlsx-Figure_4b-Unnamed_0; 41467_2023_36769_MOESM6_ESM.xlsx-Figure_4c-Unnamed_0; 41467_2023_36769_MOESM6_ESM.xlsx-ED_Figure_5b-Unnamed_0
Genes (26): ANGPTL7, CA4, CARTPT, CCNB2, CDK1, CDT1, CFAP90, CITED1, CSMD2, DCHS2, DNASE1L3, FCER1A, GJD2, HMGB3, IQGAP3, MAMLD1, NETO2, PBK, PCDHGA6, PENK, PMAIP1, PTGER4, RRM2, SACK1H, SFT2D3, TTC9

Column: 41467_2023_36769_MOESM6_ESM.xlsx-Figure_7c-gene
Genes (46): ADORA2A, BTN3A1, BTN3A2, CCL5, CD274, CD276, CD40, CX3CL1, CXCL10, CXCL9, EDNRB, ENTPD1, GZMA, HAVCR2, HLA-A, HLA-B, HLA-C, HLA-DPA1, HLA-DPB1, HLA-DQA1, HLA-DQA2, HLA-DQB1, HLA-DQB2, HLA-DRA, HLA-DRB1, HLA-DRB5, HMGB1, ICAM1, IDO1, IL1B, IL2RA, ITGB2, LAG3, MICA, MICB, PRF1, SELP, SLAMF7, TGFB1, TIGIT, TLR4, TNFRSF14, TNFRSF4, TNFSF4, VEGFA, VEGFB

Column: 41467_2023_36769_MOESM6_ESM.xlsx-ED_Figure_5a-genotype
Genes (13): EPAS1, FGFR1, HRAS, MAML3, MAX, NF1, RET, SDHA, SDHB, SDHC, SDHD, TMEM127, VHL

Column: 41467_2023_36769_MOESM6_ESM.xlsx-ED_Figure_5d-Unnamed_0
Genes (14): CCNB2, CDK1, CDT1, CFAP90, CSMD2, DNASE1L3, HMGB3, IQGAP3, NETO2, PBK, PMAIP1, RRM2, SACK1H, TTC9

Column: 41467_2023_36769_MOESM6_ESM.xlsx-ED_Figure_12a-gene
Genes (73): ADORA2A, ARG1, BTLA, BTN3A1, BTN3A2, CCL5, CD27, CD274, CD276, CD28, CD40, CD40LG, CD70, CD80, CTLA4, CX3CL1, CXCL10, CXCL9, EDNRB, ENTPD1, GZMA, HAVCR2, HLA-A, HLA-B, HLA-C, HLA-DPA1, HLA-DPB1, HLA-DQA1, HLA-DQA2, HLA-DQB1, HLA-DQB2, HLA-DRA, HLA-DRB1, HLA-DRB5, HMGB1, ICAM1, ICOSLG, IDO1, IFNA1, IFNA2, IFNG, IL10, IL12A, IL13, IL1A, IL1B, IL2, IL2RA, IL4, ITGB2, KIR2DL1, KIR2DL3, LAG3, MICA, MICB, PDCD1, PDCD1LG2, PRF1, SELP, SLAMF7, TGFB1, TIGIT, TLR4, TNFRSF14, TNFRSF18, TNFRSF4, TNFRSF9, TNFSF4, TNFSF9, VEGFA, VEGFB, VSIR, VTCN1
